Paper: PMC8801024
Source: Rummagene, which extracts columns of genes from supplementary tables. Genes are given as human symbols even where the study used another organism, and not in the table's order.

Column: RAF-21-0033.nxml--Gene
Caption: and the data were standardized to β-actin. The qPCR primer sequence is shown in **Table 1**  Primers used for qPCR experimentsForwardLIN28BACTBCDH1CDH3VIMCDH2ERVW-1
Genes (7): ACTB, LIN28B, CDH1, VIM, ERVW-1, CDH2, CDH3
